Paper: PMC3836776 (part 6 of 16)
Source: Rummagene, which extracts columns of genes from supplementary tables. Genes are given as human symbols even where the study used another organism, and not in the table's order.

Column: pone.0079886.s007.xlsx-Upregulated_miRNAs-Unnamed_165
Caption: **Data S7**  List of predicted targets of differentially regulated miRNAs using miRecords and Targetscan software. (XLSX)  Click here for additional data file
Genes (43): ABCB9, AJUBA, BCL2L1, BORA, CALD1, CAMSAP2, CCNG1, CDKN2B, CLDN2, COL15A1, DNAJC30, ENPP2, FBXL19, GALE, GAS7, GRAMD2B, JMJD1C, KMT2A, MKRN3, MYO1F, NAPEPLD, NECAB1, NGB, NRK, OSBPL9, PCDHAC1, PHF14, POU2AF1, PPARGC1B, PPP1CB, PTK2B, PTP4A1, RARG, RIC8B, RNF11, SH3BP5, SNRK, TIMP2, TLK1, VAMP2, VCPIP1, ZBTB4, ZNFX1

Column: pone.0079886.s007.xlsx-Upregulated_miRNAs-Unnamed_166
Caption: **Data S7**  List of predicted targets of differentially regulated miRNAs using miRecords and Targetscan software. (XLSX)  Click here for additional data file
Genes (45): ADAM19, BTBD3, CACNB1, CCNG2, CD28, CNEP1R1, CPEB2, CPLX2, CS, DCAF8L1, E2F6, EHMT1, ENPP5, EVL, GALNT1, GAS7, GK, IFT22, KCNJ11, KCNK2, MLLT3, MTMR3, MYT1, NOVA1, NT5E, OTUD6B, PCDHA8, PCDHAC2, PHACTR3, PHF6, PLEKHA1, PLPP6, POPDC1, PPP1CC, RAP1GAP, RPS6KA5, SH3BP5, SPG21, STC1, TGIF1, TM9SF3, TNRC6B, VEGFB, VGLL2, YTHDF3

Column: pone.0079886.s007.xlsx-Upregulated_miRNAs-Unnamed_167
Caption: **Data S7**  List of predicted targets of differentially regulated miRNAs using miRecords and Targetscan software. (XLSX)  Click here for additional data file
Genes (44): ABCB9, AMOT, ANKIB1, ATP6V0A2, CARM1, CCSER2, CREBZF, EPB41L1, FAIM2, FOXO3, GAB1, GALNT15, IGF1, JAG1, LPP, LRATD2, MAP4, MAPK9, MSMO1, NFIB, NR2C1, PHLPP2, PI4K2A, PPP3CA, PTPN11, RAB23, RIT1, RNF38, RSBN1, SEMA4B, SERPINE1, SHANK2, SLC39A10, SLC8A1, SMARCE1, SPRED1, SPRYD4, STEAP4, SYBU, TMED7, UBE2W, VPS26C, WTAP, ZBTB10

Column: pone.0079886.s007.xlsx-Upregulated_miRNAs-Unnamed_168
Caption: **Data S7**  List of predicted targets of differentially regulated miRNAs using miRecords and Targetscan software. (XLSX)  Click here for additional data file
Genes (45): ANKRD17, AREL1, ARRDC4, BCAT1, CERS2, CSNK2A2, DCX, EMSY, EPB41L4B, FBXO11, GAN, GRIA3, GRIK2, HOXA9, HYCC2, INPP5E, KLC2, MED1, NAA50, NPM1, NRXN2, PBX1, PDE10A, PFN2, PIGT, PKN2, PLPP6, PPP6C, PRRX1, RAB18, RIN2, RNF38, RUFY2, SERTAD4, SIK2, SKIDA1, SLAIN2, SLC1A2, SPOPL, ST8SIA2, ST8SIA3, TMEM135, XRN1, XYLT1, ZC3H4

Column: pone.0079886.s007.xlsx-Upregulated_miRNAs-Unnamed_169
Caption: **Data S7**  List of predicted targets of differentially regulated miRNAs using miRecords and Targetscan software. (XLSX)  Click here for additional data file
Genes (42): API5, CAMKV, CCL13, CREB3L2, CTCF, CTNNBIP1, DLL4, DPYSL5, F3, FADS2, FBN2, GAS7, IMPDH1, LINGO2, LRP4, LYPLA2, NCAM1, NRXN3, PCDHA13, PCGF3, PEDS1, PLOD1, PLOD3, PPP2R5C, PPP3R1, PRPF4, PTAFR, PTCH1, PXYLP1, RALGAPB, RNF38, SACS, SKI, SNRK, SPRYD4, SUFU, TENM1, USP47, ZDHHC18, ZEB2, ZIC3, ZMYM4

Column: pone.0079886.s007.xlsx-Upregulated_miRNAs-Unnamed_170
Caption: **Data S7**  List of predicted targets of differentially regulated miRNAs using miRecords and Targetscan software. (XLSX)  Click here for additional data file
Genes (42): ANKRD50, ARL8B, BCL7A, CD28, CDKN1A, CNTN2, DDR1, DOLPP1, EXOC5, FAM131B, FBXO33, FILIP1L, JAG1, KAT2B, KDM2A, LMTK3, MALT1, OSBPL9, PCDH11X, PCDHA13, PHC2, PHOX2B, POM121, PPP2R5D, PRCD, PTHLH, RAB8B, RAP2C, RFT1, SAR1B, SKIDA1, SOCS4, SPG21, SPOCK2, ST6GALNAC3, SYNJ1, TNKS2, TSPOAP1, UBE2V1, ZBTB9, ZNF711, ZNRF1

Column: pone.0079886.s007.xlsx-Upregulated_miRNAs-Unnamed_171
Caption: **Data S7**  List of predicted targets of differentially regulated miRNAs using miRecords and Targetscan software. (XLSX)  Click here for additional data file
Genes (38): ADCY1, ADGRL1, B4GALT2, CDC14A, CDIN1, DAGLA, DIAPH2, EPHA5, EZH1, FAM76B, FBXW7, G3BP2, GLP1R, GRM7, HACD3, LUZP1, NAPEPLD, NUS1, OXR1, PCDHA2, PCDHA8, PRDM2, PRKX, RAB27B, RALBP1, RASA4, RSPO2, SCAMP1, SCN2A, SLC13A3, SOX4, SPRED1, SS18L1, SYT6, TFDP1, ZCCHC14, ZFP2, ZNF804A

Column: pone.0079886.s007.xlsx-Upregulated_miRNAs-Unnamed_172
Caption: **Data S7**  List of predicted targets of differentially regulated miRNAs using miRecords and Targetscan software. (XLSX)  Click here for additional data file
Genes (40): ADCY1, AFF4, CHMP7, CPEB2, DCUN1D3, DLGAP2, EGLN2, ELAVL2, EPHA4, FNIP1, GATM, GPHN, HACD2, HIPK1, LHX6, LITAF, MDGA2, MECP2, MIDEAS, MNT, MTOR, PAFAH1B1, PAM, PCDHA3, PIK3R3, PKP4, PLAGL2, PPP1CB, PRICKLE2, PTGER3, PUM1, RAB15, RGS7BP, SEMA4B, SLC12A6, SLC8A1, SMURF1, SRGAP1, TAF5, TSLIG3A

Column: pone.0079886.s007.xlsx-Upregulated_miRNAs-Unnamed_173
Caption: **Data S7**  List of predicted targets of differentially regulated miRNAs using miRecords and Targetscan software. (XLSX)  Click here for additional data file
Genes (41): ABCG4, ABTB3, CACNB3, CLN6, DAB2IP, DCBLD2, DNAJB1, DOCK3, DYRK2, EPHA4, FBXW7, GCNT4, GNAL, INSIG1, LBR, MAP3K3, MBNL1, MTFR1L, NDC1, OTUD4, PARVA, PCDHA4, PDE1B, PIK3C2G, PITPNM2, PTN, RAVER1, RGS5, RGS9BP, RTN1, SENP1, SLC25A1, SOX4, SP8, ST8SIA1, ST8SIA3, STIMATE, TERF1, TGFBR3, ZFHX4, ZNF423

Column: pone.0079886.s007.xlsx-Upregulated_miRNAs-Unnamed_174
Caption: **Data S7**  List of predicted targets of differentially regulated miRNAs using miRecords and Targetscan software. (XLSX)  Click here for additional data file
Genes (40): ANKRD34B, ARRDC4, ASB7, AXL, BLOC1S2, CCNG2, EVA1A, FSCN1, GDF6, GRAMD1A, HMGA1, MARCKSL1, MBNL1, MED21, METAP2, NPR3, PCDHA5, PCDHA7, PCDHAC1, PJA2, PLCB4, PPP2R2A, PUM2, RHCG, RHOBTB1, RHOBTB3, RNF111, RNF7, SERP1, SIRT1, SLC39A10, SLX4, SNAP25, SNN, SPTLC2, STAT3, SUFU, TRIM56, ZNF615, ZNF710

Column: pone.0079886.s007.xlsx-Upregulated_miRNAs-Unnamed_175
Caption: **Data S7**  List of predicted targets of differentially regulated miRNAs using miRecords and Targetscan software. (XLSX)  Click here for additional data file
Genes (37): ANO3, ARRDC4, CALD1, DR1, DUSP5, FNBP1L, GDPD1, IPPK, LIN54, LRCH2, MANBAL, MBNL1, MITF, MOB4, MYBPC3, NDST1, PCDHA4, PCDHA6, PPP1R15B, QPRT, RAI1, RB1, RICTOR, RNF38, RPIA, SAMD8, SGMS1, SLC16A1, SRRM4, STAT3, SYN1, SYNJ1, TAF4B, TGFBR2, UQCRC2, USP2, WNT10B

Column: pone.0079886.s007.xlsx-Upregulated_miRNAs-Unnamed_176
Caption: **Data S7**  List of predicted targets of differentially regulated miRNAs using miRecords and Targetscan software. (XLSX)  Click here for additional data file
Genes (40): ARHGAP1, ARHGEF26, DEDD, DNAAF6, DSCAML1, DSP, DTL, EDC4, EFNB3, ELOVL5, FLT4, FRZB, GGA3, HOXC8, IP6K1, MBNL1, MITF, NAV1, NSMF, OTP, PCDHA7, PLCB4, PLK3, PRX, RAP2B, RBM38, REEP1, RIF1, RUNX1, SCLT1, SINHCAF, SKI, SLC35G1, SLC6A1, SMOC1, SPTY2D1, SYT6, TFRC, VASH2, ZDHHC7

Column: pone.0079886.s007.xlsx-Upregulated_miRNAs-Unnamed_177
Caption: **Data S7**  List of predicted targets of differentially regulated miRNAs using miRecords and Targetscan software. (XLSX)  Click here for additional data file
Genes (41): ACSL4, ASIC4, ATP8B1, CCNL1, CDK6, CDKN1B, CLDN2, EIF2S1, FAM168B, FAT3, FOXN2, GDI1, GIPC1, GNAL, GPBP1, HOXB5, LIMK1, MARK2, MBNL1, MITF, NFIX, PAX6, PCDHA8, PCDHAC2, PRICKLE2, PTPRF, RAPGEF6, RIN2, SCP2, SEC24C, SFRP1, SLC22A23, SSH2, TAF4, TAF5, TMEM65, TPD52, TRIP11, UNC5A, WDR82, ZNF362

Column: pone.0079886.s007.xlsx-Upregulated_miRNAs-Unnamed_178
Caption: **Data S7**  List of predicted targets of differentially regulated miRNAs using miRecords and Targetscan software. (XLSX)  Click here for additional data file
Genes (41): ANK3, APMAP, ATP1A2, BCL2L2, BRWD1, CAMKV, CAST, CCSER2, CXCL6, DCLRE1B, DRP2, E2F6, EIF3A, EIF5, ELF2, GABRB3, GNAL, GNAQ, HAPLN1, HLF, KPNA3, MARCKSL1, MDFIC, NOVA1, NRXN2, PCDHA3, RAN, REPS2, RIMS4, RNF19A, RNF7, SDF4, SIPA1L2, SLC25A27, SOCS6, SOWAHC, SSR1, TBKBP1, TIA1, TTC7B, UBR3

Column: pone.0079886.s007.xlsx-Upregulated_miRNAs-Unnamed_179
Caption: **Data S7**  List of predicted targets of differentially regulated miRNAs using miRecords and Targetscan software. (XLSX)  Click here for additional data file
Genes (40): ANK2, ARHGEF3, ARRDC3, ARRDC4, ATOSB, BNC2, BTG2, EIF5B, FAF2, FAM43A, FOXL2, GABRR1, GNG5, GPHN, GSPT1, HARS1, MAP7, MFHAS1, NLK, NRK, NUMBL, PCDHA1, PCDHA8, PDPR, PGM2L1, PPARA, PRDM10, RAB11FIP1, RASSF5, RC3H1, RGS13, RHBDL1, RNF214, SCRT1, SEC23IP, SEMA3A, SLC40A1, SMARCD1, TLE4, ZNF518A

Column: pone.0079886.s007.xlsx-Upregulated_miRNAs-Unnamed_180
Caption: **Data S7**  List of predicted targets of differentially regulated miRNAs using miRecords and Targetscan software. (XLSX)  Click here for additional data file
Genes (41): ADCY3, AGO4, ANKRD52, ASIC2, CCPG1, CLIP1, CRY2, DDI1, EDEM3, EMX1, EVA1A, FOXJ3, GAB1, GHR, GNPTAB, GTPBP2, LARP4, MAP2K6, MCHR1, OTUB2, PCDHA10, PCNX1, PHTF2, PPP1R10, RBM38, RLIM, RNF38, ROBO1, SEMA4G, SH3BGRL3, SIRPA, SLC61A1, SLITRK3, SOBP, SUN2, TAPT1, TENM2, THSD7A, TRIP10, VANGL1, ZNF710

Column: pone.0079886.s007.xlsx-Upregulated_miRNAs-Unnamed_181
Caption: **Data S7**  List of predicted targets of differentially regulated miRNAs using miRecords and Targetscan software. (XLSX)  Click here for additional data file
Genes (41): ADAM19, ANKRD52, ANO3, ARHGAP1, ARHGAP6, CADM2, CNOT3, CYP19A1, EPB41L1, FRMD4A, GABBR1, GNS, HAS3, HIC2, HNRNPK, HOXB4, INSIG2, NUS1, OPRL1, OSBPL8, PCDHA12, PIK3R3, PPAT, PPP1CB, RCOR3, RNF141, RNH1, ROCK2, RTN1, SERAC1, SH3RF2, SMIM15, SMOC1, SMURF1, STIMATE, TMEM65, TNFAIP1, TSHZ1, ULK1, VCL, ZMYM2

Column: pone.0079886.s007.xlsx-Upregulated_miRNAs-Unnamed_182
Caption: **Data S7**  List of predicted targets of differentially regulated miRNAs using miRecords and Targetscan software. (XLSX)  Click here for additional data file
Genes (40): BTBD7, CALD1, CGN, E2F6, ELOVL6, EPC2, ERLIN1, GALNT17, GOLGA7, HIPK1, HOXA9, MARK2, MBNL2, MIDEAS, NEFM, NRAS, NRK, NSD2, NSMAF, PABPN1, PAK2, PCDHA2, PCDHA5, PCM1, PDK4, PFN2, RBM25, RNF121, SEMA5B, SET, SFRP1, SLC25A18, SLC25A24, SLC35G1, SLC6A6, SOBP, TGFBR3, UNC5D, USP46, ZIC5

Column: pone.0079886.s007.xlsx-Upregulated_miRNAs-Unnamed_183
Caption: **Data S7**  List of predicted targets of differentially regulated miRNAs using miRecords and Targetscan software. (XLSX)  Click here for additional data file
Genes (41): ABCC6, ARHGAP12, ARL8B, BCL11B, CCNJ, DLC1, EAF1, ETV1, FRAS1, GOLT1B, GTPBP1, HDC, HMGA2, HOXA3, ID4, KRTAP11-1, LYST, MCMBP, MYOZ2, NRK, PAFAH1B2, PAQR5, PCDHA4, PHF20L1, RB1, RPE, SEC23IP, SEMA6D, SMG1, SNN, SOBP, SOX4, SYNJ1, TBL1XR1, TMEM121B, TNRC6B, TRA2B, UBE2D1, URI1, WNT3A, ZNF280B

Column: pone.0079886.s007.xlsx-Upregulated_miRNAs-Unnamed_184
Caption: **Data S7**  List of predicted targets of differentially regulated miRNAs using miRecords and Targetscan software. (XLSX)  Click here for additional data file
Genes (41): ATP1A2, BTAF1, CDIN1, CUL3, DPYSL2, E2F7, ETV5, GPR137, HMGB3, HOXB9, IGFBP5, INHBB, INSIG1, JMJD1C, LOXL3, MDFIC, MMP16, PATZ1, PHLDB1, PPP1R12B, PPP3CB, PPP3R1, RBM14, RIN2, RPS6KB1, RSRC2, SCRN3, SHOX2, SHTN1, SLC12A6, SLC16A7, SLC25A24, SLC30A3, SLC71A1, SMOC1, SOX17, SPOPL, STRADB, TCF21, TWF1, YTHDC1

Column: pone.0079886.s007.xlsx-Upregulated_miRNAs-Unnamed_185
Caption: **Data S7**  List of predicted targets of differentially regulated miRNAs using miRecords and Targetscan software. (XLSX)  Click here for additional data file
Genes (40): ACTR2, CBLN4, CNOT6, CNPPD1, EFNB2, ETNK1, FAM107B, FBXO30, FOXL2, GAB1, GPX7, HERC2, HTR2C, IP6K2, KAT2B, LHFPL2, LIN7C, MBNL1, MEX3B, NPAS2, NRK, OTUD4, PAN3, PGPEP1, R3HDM2, RCOR3, RRAS2, SEMA6D, SLC35F1, SNX16, SNX27, SPAG9, SPRY4, SRPRA, TYRO3, UBE2Q1, UBR3, VCF1, WDR82, YWHAH

Column: pone.0079886.s007.xlsx-Upregulated_miRNAs-Unnamed_186
Caption: **Data S7**  List of predicted targets of differentially regulated miRNAs using miRecords and Targetscan software. (XLSX)  Click here for additional data file
Genes (40): CACNB2, CCNG2, CGNL1, CHD5, DDI2, ELF5, EPB41L4B, GIT2, GRIK2, IGF2BP1, IL1RAPL1, INSIG1, JAZF1, KPNA3, MAP2, MAP2K4, MAP3K14, MRAS, NDFIP2, NPEPL1, NXPH4, OTX1, PHF21A, PRDM10, QKI, RAD23A, RBBP6, RPS6KA5, RYBP, SMIM3, SNX2, SORCS3, SOS1, SPTY2D1, SRPK1, SUN2, TAFA1, TSN, UNKL, ZBTB10

Column: pone.0079886.s007.xlsx-Upregulated_miRNAs-Unnamed_187
Caption: **Data S7**  List of predicted targets of differentially regulated miRNAs using miRecords and Targetscan software. (XLSX)  Click here for additional data file
Genes (40): ATP1A2, CBFA2T3, ELF2, FBN1, GIT2, GLIPR1, GOLGA6B, GTF2I, HMGB1, IRF1, ITGA3, JPH4, KLHL42, LBR, LRRC32, MAP2, MCRS1, PCDHA2, PHF8, PI4K2A, PRDM10, RAB11FIP4, RASL11B, SAMD10, SDC2, SEC24A, SMS, SOST, ST8SIA3, STAMBP, SYNGAP1, TMEM121B, TRIM36, TSPAN7, U2SURP, UBP1, UPF2, USP32, ZC3H7B, ZFHX4

Column: pone.0079886.s007.xlsx-Upregulated_miRNAs-Unnamed_188
Caption: **Data S7**  List of predicted targets of differentially regulated miRNAs using miRecords and Targetscan software. (XLSX)  Click here for additional data file
Genes (40): AFF4, AP5S1, ARHGAP12, CASP3, CCDC88A, CHD9, CTTN, DNAJC21, ELAVL2, FAM167A, FFAR3, FGF2, HAND1, HLF, KDM5C, KLF9, LMO3, MAPK8IP1, MEF2D, ORMDL3, P2RY2, PCDHAC1, PLCB2, POU4F1, POU4F2, PPP1R12B, PPP1R14C, PSKH1, RETREG2, RNF38, ROBO2, SETD7, SKI, SOX2, SSH2, STAG1, SYNJ1, USP42, ZCCHC2, ZFP2

Column: pone.0079886.s007.xlsx-Upregulated_miRNAs-Unnamed_189
Caption: **Data S7**  List of predicted targets of differentially regulated miRNAs using miRecords and Targetscan software. (XLSX)  Click here for additional data file
Genes (40): ABR, ABRAXAS2, ACSL4, CAPN6, CEBPA, DDI2, F3, FBXO33, FILIP1L, FOXK2, FRAS1, GTF2I, HIF1A, HSPA2, KMT5A, LYRM7, MCTS1, MEX3A, NEO1, OTUB2, P3H1, PCDHAC2, PPP1R1B, PRRG1, PUDP, RALA, RNF128, RNF38, RTN1, SPARC, SSX2IP, STARD13, STX1A, TCERG1, TRDMT1, TSPYL2, TTC39A, VCL, YPEL5, ZFPM2

Column: pone.0079886.s007.xlsx-Upregulated_miRNAs-Unnamed_190
Caption: **Data S7**  List of predicted targets of differentially regulated miRNAs using miRecords and Targetscan software. (XLSX)  Click here for additional data file
Genes (39): ABRAXAS2, ADAMTS6, ARFGEF3, CEP97, CREB1, DMBT1, EZH1, GAL3ST3, HIC2, KHDRBS2, LUZP1, MAP3K3, NSD2, PCDHA12, PHF2, PLAGL2, PPP1R11, PPP3CB, RAB1B, RNF38, SHOX2, SPATS2L, SPOCK3, SSH2, ST6GALNAC3, SUCO, SUMF1, TIMP2, TMEM135, TMEM161B, TPPP, UBE2Q1, USP32, USP6, VCPIP1, VEGFA, ZBTB4, ZCCHC3, ZHX1

Column: pone.0079886.s007.xlsx-Upregulated_miRNAs-Unnamed_191
Caption: **Data S7**  List of predicted targets of differentially regulated miRNAs using miRecords and Targetscan software. (XLSX)  Click here for additional data file
Genes (40): ADCY9, AGFG1, ASH1L, B3GALNT2, BDNF, BEND4, BTBD7, CDIN1, CNTNAP2, CTSS, ESRRA, FAM13C, FGFR1, GRID1, HIP1R, HMGA2, ITPRID2, KIF5B, LIN54, LOXL3, LRRC14, LRRC8D, MACIR, NPAS2, PCDHA1, PGBD5, PRKAA1, RANBP9, RELCH, RSF1, ST8SIA2, SURF4, TAOK1, TMEM86A, WNT3A, ZBTB10, ZFHX4, ZFYVE27, ZMYM2, ZNRD2

Column: pone.0079886.s007.xlsx-Upregulated_miRNAs-Unnamed_192
Caption: **Data S7**  List of predicted targets of differentially regulated miRNAs using miRecords and Targetscan software. (XLSX)  Click here for additional data file
Genes (40): ADAM19, ADGRL2, BACH2, BAZ2A, BRINP3, CRTAP, DDX6, DNAJC14, EREG, FAM216A, FMR1, FNDC3B, GID4, GNPTAB, HOXA1, INPP4A, ITGB8, LHX2, MAP2, NFIB, NLRC3, PCDHA10, PCDHA11, PCDHA2, PLCB4, RASL10B, RBL1, REEP1, RIMS4, SLC24A4, ST18, STAT3, SYN1, TARDBP, TGIF1, TPP2, VCF1, WWP1, ZCCHC3, ZMYM2

Column: pone.0079886.s007.xlsx-Upregulated_miRNAs-Unnamed_193
Caption: **Data S7**  List of predicted targets of differentially regulated miRNAs using miRecords and Targetscan software. (XLSX)  Click here for additional data file
Genes (39): CASP7, CDKN1A, CGNL1, CPEB2, CPLX3, EFHD2, EIF4H, FOS, G3BP2, GRHL3, HOXA9, IP6K1, IQGAP1, KLF4, MAP4K4, MTTP, NAV1, NFIA, PCDH8, PCDHA10, PCDHA12, PSD2, RBBP7, RND2, SLF2, SNX15, STK38, SUDS3, TBC1D15, TBC1D20, TBC1D25, TBL1XR1, TGIF1, TRAM2, TRIP11, USP32, YTHDC1, ZNF326, ZYG11B

Column: pone.0079886.s007.xlsx-Upregulated_miRNAs-Unnamed_194
Caption: **Data S7**  List of predicted targets of differentially regulated miRNAs using miRecords and Targetscan software. (XLSX)  Click here for additional data file
Genes (38): AJUBA, ARID4A, CASKIN1, CASP7, CYTH3, DUSP8, EEF2K, EPHA4, FOXP1, HOXC11, KMT5B, LARP1, LCOR, LRRFIP2, MMP16, NPEPL1, OGDH, PARVA, PCDHA13, PDE7B, PKIA, PLEKHA1, PPP6C, PRR3, RAB11FIP4, RNF214, SMAD6, SMOC2, SOX13, STYX, SUPT16H, TGIF1, THSD7B, TIMM8A, TRIB2, TTF2, YWHAH, ZNF654

Column: pone.0079886.s007.xlsx-Upregulated_miRNAs-Unnamed_195
Caption: **Data S7**  List of predicted targets of differentially regulated miRNAs using miRecords and Targetscan software. (XLSX)  Click here for additional data file
Genes (37): ARL8B, ATOH8, BCR, CACNB2, CASP3, CASP7, CDC25A, CEACAM6, DMTF1, FGF9, FUT9, HOXD1, KCNC2, KLHL5, LIN28A, LPP, MAP2K3, MARK4, MMGT1, MSTO1, PCDHA7, PHYHIP, PKD2, PRKCE, RAB5B, SCARA5, SEMA6D, STX3, TANC1, TCF12, THTPA, TMED7, TNFRSF11B, TNKS2, U2AF2, ZBTB10, ZNRF2

Column: pone.0079886.s007.xlsx-Upregulated_miRNAs-Unnamed_196
Caption: **Data S7**  List of predicted targets of differentially regulated miRNAs using miRecords and Targetscan software. (XLSX)  Click here for additional data file
Genes (38): ARL8B, ARPP21, CHD9, COL4A4, CYP26B1, DCUN1D3, FYN, GALNT2, GMFB, HTR4, KCTD17, KDM2B, KRT80, LHX4, MAP3K14, MAT2A, MATR3, MRC1, NEFM, NIPBL, PRKCD, PTPN4, QKI, RAP2C, RBBP7, RSPO4, SGSM2, SLC25A18, SOCS6, SP3, SP4, TBC1D20, THAP1, TIAL1, UBE2D3, VNN1, ZBTB39, ZBTB7A

Column: pone.0079886.s007.xlsx-Upregulated_miRNAs-Unnamed_197
Caption: **Data S7**  List of predicted targets of differentially regulated miRNAs using miRecords and Targetscan software. (XLSX)  Click here for additional data file
Genes (37): ATOSB, CASP2, COL4A5, CYP19A1, EIF5, EMX2, ENAH, G3BP2, GPLD1, HAS3, IGF1R, IL6R, JPH4, KATNBL1, LIF, MBNL1, MBNL2, NTN4, PCDHA6, PHF6, PITPNM3, PMEPA1, PPARA, PPP3CB, PRR15, PSMF1, PTPN3, RFX7, RIMKLA, RNF44, SIRT1, TBC1D8B, TIPARP, TMEM38A, UBE2G1, WTAP, ZC3H7B

Column: pone.0079886.s007.xlsx-Upregulated_miRNAs-Unnamed_198
Caption: **Data S7**  List of predicted targets of differentially regulated miRNAs using miRecords and Targetscan software. (XLSX)  Click here for additional data file
Genes (36): ADAMTS18, ANO4, AP1S1, ARHGAP12, BNC2, CAMSAP1, CBFA2T3, COL4A3, DENND1A, DYRK1A, EDEM3, EREG, FEM1C, GALNT10, IGF2BP1, KLHL18, MAPK9, MEN1, NECAB3, NHLRC3, NPTX1, PCDHA5, PRDM1, SINHCAF, SLMAP, SREK1, STARD3NL, TBC1D9, TGFA, TGIF1, TNRC6A, TNRC6B, USP15, VASH2, ZCCHC2, ZNF117

Column: pone.0079886.s007.xlsx-Upregulated_miRNAs-Unnamed_199
Caption: **Data S7**  List of predicted targets of differentially regulated miRNAs using miRecords and Targetscan software. (XLSX)  Click here for additional data file
Genes (35): AGO3, ATXN3, CDIN1, DPYSL2, ELMO1, ENPP5, ETNK1, FBXO11, GALNT2, HNRNPU, IGF2BP2, KCTD17, MMP15, NCOA1, PAN2, PMEPA1, POFUT1, PPP1R1B, PPP6C, PTBP2, PTPN1, RAB5B, RETREG3, SCN4B, SLC38A2, SOX12, TGFBR2, TOLLIP, TOP1, TRIB1, TRIM7, ZBTB18, ZEB2, ZFPM2, ZNF654

Column: pone.0079886.s007.xlsx-Upregulated_miRNAs-Unnamed_200
Caption: **Data S7**  List of predicted targets of differentially regulated miRNAs using miRecords and Targetscan software. (XLSX)  Click here for additional data file
Genes (35): ABAT, ARHGAP29, BMPR2, BTBD9, C11orf16, CBX7, CFL2, CMTM4, CYP19A1, DCUN1D4, DLX1, DSC2, GAN, HOXB4, JADE2, KATNBL1, LOXL3, MED8, MEX3D, NAV1, NDRG4, PCDHA13, PMEPA1, PPP1CB, PTPN4, PYGO2, R3HDM1, TGOLN2, TLK2, TP53I11, TRAFD1, UBN2, VCPIP1, ZHX1, ZNF275

Column: pone.0079886.s007.xlsx-Upregulated_miRNAs-Unnamed_201
Caption: **Data S7**  List of predicted targets of differentially regulated miRNAs using miRecords and Targetscan software. (XLSX)  Click here for additional data file
Genes (36): ALG9, AMER1, CAMTA1, DPYSL5, ELOVL6, EPHA5, ETV1, FIGN, GCNT2, GRID1, HAND1, IGF2BP3, MAF, N4BP1, NALF2, NEUROD6, OVOL1, PEAR1, PHF20L1, PPP1R11, PTER, PTPN21, SCML2, SLC22A23, SLC25A18, SNX16, TIMP2, TRPS1, UBE2L3, UHMK1, VASH2, VCF1, XKR4, ZFYVE9, ZHX3, ZNF28

Column: pone.0079886.s007.xlsx-Upregulated_miRNAs-Unnamed_202
Caption: **Data S7**  List of predicted targets of differentially regulated miRNAs using miRecords and Targetscan software. (XLSX)  Click here for additional data file
Genes (38): BACH2, BCL9, BDNF, CAPN7, CGNL1, CHKB, COLEC12, EFNB1, ELP1, GCC1, GLIPR1, HERC2, KDM2B, KDM6A, LIN9, MDFIC, NADK2, PCDHA7, PITPNC1, RB1, RTF1, SENP2, SOX4, SPHK2, TACC1, TENM1, TMC7, TMCC1, TMEM121B, TNPO2, TTYH2, UBE2N, YBX2, ZBTB44, ZBTB47, ZMYM2, ZNF148, ZNF415

Column: pone.0079886.s007.xlsx-Upregulated_miRNAs-Unnamed_203
Caption: **Data S7**  List of predicted targets of differentially regulated miRNAs using miRecords and Targetscan software. (XLSX)  Click here for additional data file
Genes (38): AKAP7, ARID4A, CACNB2, CAST, CCNG1, CSDC2, EDARADD, EGLN3, EPAS1, ETV1, FBXO45, FBXW7, GNAI3, IKBKE, LRRC55, MAP3K10, MTURN, NRXN2, PI4KB, PMEPA1, POM121, PPP1R12B, PRRG1, REV3L, SGK1, SLC26A9, SLX4, TAFA1, TENM2, TMEM127, TRAF7, UBAP1, USP31, VCPIP1, YWHAE, ZFHX4, ZMYM2, ZNF493

Column: pone.0079886.s007.xlsx-Upregulated_miRNAs-Unnamed_204
Caption: **Data S7**  List of predicted targets of differentially regulated miRNAs using miRecords and Targetscan software. (XLSX)  Click here for additional data file
Genes (37): ARHGAP26, ATAT1, BABAM2, CACNB2, CHD9, DDI2, EME1, EYA1, GNB2, IL10, ITGA11, KAT2B, KIF23, KIF3B, MBNL1, NCKAP5, NPAS3, PCDHA7, PHF20L1, PLCB1, PTPRO, SALL1, SCUBE3, SIPA1L2, SLC5A1, TENM1, THBS2, TMUB2, TRIM8, UHMK1, VEGFC, WWP2, ZIC4, ZNF25, ZNF326, ZNF385B, ZNF676

Column: pone.0079886.s007.xlsx-Upregulated_miRNAs-Unnamed_205
Caption: **Data S7**  List of predicted targets of differentially regulated miRNAs using miRecords and Targetscan software. (XLSX)  Click here for additional data file
Genes (35): ABCC10, ANKFY1, ATOSB, BRPF1, CLIP4, DAAM1, DENND6A, DUSP2, ELOA, EYA1, FBXO11, FHDC1, GPAM, GPR3, IL13, KCNJ2, KDM6A, MBNL1, NFIX, NIPA1, NRGN, PFN2, PKD2, PTPN3, RAB3D, SEMA6A, SLC38A4, SLF2, TNFSF11, VSIG8, VSTM4, WDTC1, ZNF239, ZNF654, ZNF816

Column: pone.0079886.s007.xlsx-Upregulated_miRNAs-Unnamed_206
Caption: **Data S7**  List of predicted targets of differentially regulated miRNAs using miRecords and Targetscan software. (XLSX)  Click here for additional data file
Genes (35): ACSL4, ACVR2A, ASH1L, CACNB2, CD200R1, CPEB3, CSNK1D, EDEM3, EYA1, GDF6, GPD1, GRIA3, INTS2, JAZF1, KIAA1217, LRCH4, MAP3K8, MBNL1, MIER3, MOB1B, PGM2L1, RBL1, SLC12A6, SLC9A6, STARD13, SYNPO2L, TNRC6B, TRIB1, WDR48, XRN1, ZBTB47, ZNF462, ZNF609, ZNF83, ZNRF2

Column: pone.0079886.s007.xlsx-Upregulated_miRNAs-Unnamed_207
Caption: **Data S7**  List of predicted targets of differentially regulated miRNAs using miRecords and Targetscan software. (XLSX)  Click here for additional data file
Genes (36): AHCYL2, ANKRD50, ARFGAP2, ARHGAP20, BHLHE22, CACNB2, CCNT2, COL4A3, CPEB1, DENND6A, GPRC5B, GRM1, HECTD2, HOXA3, IQSEC2, JADE1, KIFC3, MARCKS, MBNL1, NDFIP2, NIPA1, NSD2, SHC1, SLAMF6, SLCO3A1, SNX13, SNX16, SPOPL, TOPORS, TRIB1, TRIP10, TULP4, UBE2W, UBR3, ZER1, ZNF704

Column: pone.0079886.s007.xlsx-Upregulated_miRNAs-Unnamed_208
Caption: **Data S7**  List of predicted targets of differentially regulated miRNAs using miRecords and Targetscan software. (XLSX)  Click here for additional data file
Genes (36): BCL2, BICD2, BRWD1, CCAR1, CCM2L, CREB5, CSF1, GTF2I, H1-0, IRS2, KCNAB1, MACC1, MBNL1, MTPN, NECTIN1, PATL1, PCDHA13, PKNOX1, PLOD2, POU3F2, RAP1B, SLC16A14, ST8SIA4, TARDBP, TBC1D4, TMEM184B, TP53INP1, TRIP11, UBXN10, USP33, VPS54, WNT5A, ZFAND4, ZNF148, ZNF629, ZRANB1

Column: pone.0079886.s007.xlsx-Upregulated_miRNAs-Unnamed_209
Caption: **Data S7**  List of predicted targets of differentially regulated miRNAs using miRecords and Targetscan software. (XLSX)  Click here for additional data file
Genes (33): AEBP2, ARF1, ATP1A2, CCNYL1, DMTF1, DNAJB12, DPYSL2, DRD2, H3-3A, HIC2, ITGB3, LTBP1, MAPRE3, NAALADL2, NACC1, PPP1CB, PTN, RBBP8, RELT, RPUSD2, SGMS1, SIRT1, SLC25A42, SLC46A1, TBP, TFAP2D, TNFRSF9, TNKS2, TRIM3, ZBTB10, ZCCHC3, ZFPM2, ZNF76

Column: pone.0079886.s007.xlsx-Upregulated_miRNAs-Unnamed_210
Caption: **Data S7**  List of predicted targets of differentially regulated miRNAs using miRecords and Targetscan software. (XLSX)  Click here for additional data file
Genes (32): ACVR2A, AGAP2, BDNF, DDX5, DMXL1, G3BP2, HBP1, HDAC2, ITGB8, KDM3A, LDLR, LYPD6, MIEF2, OSBPL3, PTPRA, RBBP8, RELN, RGS3, RNF183, RTL3, SHISA9, SLC24A4, SOX12, SRCIN1, SURF4, SYT1, SYT11, TADA1, TNRC6B, TRPV6, UGP2, ZNF507

Column: pone.0079886.s007.xlsx-Upregulated_miRNAs-Unnamed_211
Caption: **Data S7**  List of predicted targets of differentially regulated miRNAs using miRecords and Targetscan software. (XLSX)  Click here for additional data file
Genes (33): ABCA12, AFTPH, ARHGAP1, ATXN1, BAZ2A, BDNF, BHLHE40, CEP170B, CNOT6L, CRACR2B, DIDO1, G3BP2, HNRNPK, HOXA9, HR, KCNC2, KDM5A, KPNA3, LRRTM4, MPP2, PIANP, POGLUT1, PTGER4, RBFOX2, RPUSD2, SOX5, TBL1XR1, TEAD1, TET1, TP53INP2, TRIM33, TSG101, ZFC3H1

Column: pone.0079886.s007.xlsx-Upregulated_miRNAs-Unnamed_212
Caption: **Data S7**  List of predicted targets of differentially regulated miRNAs using miRecords and Targetscan software. (XLSX)  Click here for additional data file
Genes (32): ACBD3, AEBP2, B4GALT2, CACUL1, CAMSAP2, DYRK1A, ENC1, ENTPD3, EPHA3, FOXG1, GRIA3, HNRNPU, KCTD17, KLHL28, KRAS, LIMK1, MBNL2, NCOA1, NFYA, PDZD2, PLEKHG5, POM121, RNF11, RPS6KA5, SCUBE3, SPART, SYT11, TCAIM, TSHZ2, UBE2Q2, YPEL2, ZBTB41

Column: pone.0079886.s007.xlsx-Upregulated_miRNAs-Unnamed_213
Caption: **Data S7**  List of predicted targets of differentially regulated miRNAs using miRecords and Targetscan software. (XLSX)  Click here for additional data file
Genes (31): ACADL, ALX4, BDNF, CALN1, CBLN3, CD163, COL4A3, CSF1R, EYA1, FASLG, GID4, IGF1, ISLR2, KCTD21, KPNA1, MAP1A, MLLT10, PHF13, PM20D2, POGLUT1, PPP3CA, RAB34, RTN4, SFMBT1, SNX16, SNX5, TAF15, UBE2Q1, UBE2W, ULK1, ZNF280B

Column: pone.0079886.s007.xlsx-Upregulated_miRNAs-Unnamed_214
Caption: **Data S7**  List of predicted targets of differentially regulated miRNAs using miRecords and Targetscan software. (XLSX)  Click here for additional data file
Genes (32): AFTPH, ANKRD13C, AP1S1, ATOSB, BDNF, CTTN, CYB561D1, DDHD1, DTNA, EFNB1, EYA1, FBXO33, FRMD4A, GARRE1, IKZF2, KANK1, LYLDT1, MECP2, NPAS2, NRIP1, PLCB1, PTEN, RARG, RUNX1T1, SNX16, TNRC6B, UBE3C, USP37, VAMP2, VANGL2, ZNF362, ZNF831

Column: pone.0079886.s007.xlsx-Upregulated_miRNAs-Unnamed_215
Caption: **Data S7**  List of predicted targets of differentially regulated miRNAs using miRecords and Targetscan software. (XLSX)  Click here for additional data file
Genes (32): AHDC1, BHLHE41, COL24A1, CREBRF, HNRNPDL, IKZF4, JAG1, KCNAB1, KLF9, LBR, MACIR, MTMR4, MYO5A, NBL1, NCOA1, PHF21B, PPP3R1, PRDM10, RAB11FIP4, RBMS2, RNH1, SEC31B, SLC16A14, SNX16, SRPK1, SS18, UBXN10, UNK, VEZT, WDR20, ZNF410, ZNF579

Column: pone.0079886.s007.xlsx-Upregulated_miRNAs-Unnamed_216
Caption: **Data S7**  List of predicted targets of differentially regulated miRNAs using miRecords and Targetscan software. (XLSX)  Click here for additional data file
Genes (31): ADAMTS18, CASP3, CDIN1, CEP120, CISD1, CNOT2, CSMD1, FAS, FBN1, FMO2, INPP5E, ITGB8, KLHL24, MLLT3, N4BP1, OXR1, PABIR1, PHF21B, PRDM10, PRRG1, SENP6, SLITRK2, SNTB2, SRP19, TET1, TFAP2D, TMEM237, USP31, WBP2, WDCP, ZHX3

Column: pone.0079886.s007.xlsx-Upregulated_miRNAs-Unnamed_217
Caption: **Data S7**  List of predicted targets of differentially regulated miRNAs using miRecords and Targetscan software. (XLSX)  Click here for additional data file
Genes (31): AMD1, CACUL1, CARD11, CCNC, CERS6, FAS, FMR1, FUT8, GPD2, GTF2I, IRX5, KRAS, MAP7, MCL1, MPRIP, PCGF5, PKNOX1, PRDM10, PTK2B, RELN, RIMBP2, RTL3, SALL1, SELENOI, SLC12A2, SLC2A14, SRCIN1, TMEM233, VLDLR, ZNF362, ZNF607

Column: pone.0079886.s007.xlsx-Upregulated_miRNAs-Unnamed_218
Caption: **Data S7**  List of predicted targets of differentially regulated miRNAs using miRecords and Targetscan software. (XLSX)  Click here for additional data file
Genes (29): ADAM17, ADAMTSL3, ANKH, CREB1, ELMOD2, ERBB3, ESRRA, ESRRB, FAS, FXR1, GPR85, JAK2, MAP3K14, MEX3B, OTUD4, POGLUT1, RAB11FIP1, RAP1A, RNF128, RNF38, SENP5, SLC22A23, SOX2, TCAIM, TMSB4Y, USP33, VPS26A, ZCCHC3, ZNF106

Column: pone.0079886.s007.xlsx-Upregulated_miRNAs-Unnamed_219
Caption: **Data S7**  List of predicted targets of differentially regulated miRNAs using miRecords and Targetscan software. (XLSX)  Click here for additional data file
Genes (30): AFTPH, ARFGEF1, ARHGAP1, ARHGAP27, ATG7, C1QTNF2, CREBRF, E2F3, GPATCH8, HIF1A, KDM5B, L3MBTL3, LCOR, NRXN1, PTPN3, PTPRD, RASA1, RASL10B, RNF41, SCN4B, SCUBE3, SLC1A2, SRPX2, SYT11, TNFSF11, TP53INP1, USP34, USP42, WAC, ZFP91
